Paper: PMC7272579
Gene lists read by software from the paper's tables and supplementary files (Rummagene). Names were converted to human gene symbols, whatever the organism studied; row order is not kept.

Column: Table_3.XLSX-CMS1-The_driver_mutation_sequence_of_CMS1
Caption: account, so that patients with the same CMS will show a uniform mutation sequence (**Supplementary Table S3**)  The driver mutation sequence of patients with the same CMS  Click here for additional data file
Genes (256): ZNF384, CDH10, MLH1, ACVR2A, FBN2, SETD2, SPTBN2, STAT3, POLRMT, MYO18B, JPH3, PTCH1, NUMBL, ADCY8, EP300, BRF1, NES, ANKRD11, COL1A2, KIDINS220, ARID1A, CROCC, USH2A, CARD11, DSCAM, SCN5A, PIK3R1, PLG, GIGYF2, RBP1, TSHR, KCNJ12, PTPN11, SI, GRIN3B, BMPR2, KCND2, HSPG2, FAT4, LMO7, ADCY1, TP53BP1, PCLO, CALCR, HECW1, SOX9, RYR1, RBMX, MCM4, PIK3CG, EFEMP1, CUBN, LRP2, DGKD, RAI1, ADAM17, NRXN3, COL18A1, PI4KB, ASPM, NCOR1, CACNA1H, NOTCH1, LRP4, MAPK10, ARHGAP21, ITPKB, CACNA1B, MSH6, IGSF9, MYH13, LATS2, GPR50, APOB, CSDE1, SEC16A, CELSR1, OBSCN, RUNX1T1, APC, TAF1L, MAGI2, DYNC1H1, LRP1, EPHB1, TTPAL, HAP1, PTPRT, IGF2R, ZAP70, DDR2, TRPC4, BRAF, MED15, BCL9, TNFAIP3, DMBT1, LAMA5, BRCA2, SPTA1, BCOR, TRPS1, CBY2, HNRNPUL1, MUC4, NCOR2, CDH8, CDC42EP1, CTNNB1, TP53, FYB1, SYNE1, SMARCA4, INSRR, CARD10, PKD2L1, ANK3, MCM3AP, DNAJC6, SLIT1, CASP8, NFATC1, JAG2, B2M, GPRIN2, POLG, CAD, DSP, CLSTN3, CBX4, FLNC, DPYSL4, THBS2, FLT4, MAP1S, SCN3A, EIF2AK1, KRT2, GRM7, RYR2, TNC, DMD, NLRP1, NFASC, CDH4, USHBP1, SMAD4, ZNF598, TACC2, TUBGCP3, STAT5A, NR5A1, GLI3, GOLGA3, GRIK3, SAP130, ZNF521, OPRD1, PCNT, FBXW7, TEKT4, COL6A3, AXIN2, KIT, AR, PRR14, KRAS, IGFALS, KCNA5, MUC16, GRIA2, PKHD1, DUSP16, MYO3A, CDH18, CELSR2, SLIT2, ATN1, ABLIM3, SCN8A, SOS1, TGFB1, LZTR1, CADM1, GAB3, MN1, RELN, GRIN3A, TBX5, ATM, RASSF2, TCF7L2, HLA-A, RP1, ITGAD, PTPRZ1, CACNA1E, NINL, CD40LG, NCAPD3, HCLS1, LRP1B, KDR, F2RL3, HIVEP1, CREBBP, CNOT12, ADAM22, ITPR1, CPXM2, FIZ1, HIVEP3, SPEN, ERBB4, RB1, IFT80, SPTB, COL4A1, PAPPA, MUC2, EVC2, SRCAP, DLGAP2, GRIN2A, DICER1, TGIF1, FBN1, NBAS, IL1RAPL1, WT1, FGFR2, RANBP2, TNR, ACACB, VCAN, GRIK2, IDH1, TTN, ZFPM1, SNX1, MTOR, PKD2, PRKCB, EP400, CRB2, TAOK2, PIK3CD, HTT, MAML2, ERCC2, TGFBRAP1, DNTT, MEFV, NEB, GUCY2D, UTRN

Column: Table_3.XLSX-CMS2-The_driver_mutation_sequence_of_CMS2
Genes (61): PIK3CG, KIT, KRAS, GUCY1A2, CSDE1, CACNA1H, GRIN3A, TP53, TNR, GRM7, KIDINS220, GLI3, SOX9, CDH18, MAP1B, CALCR, LPA, ANK2, DMD, NFASC, PDGFRA, FLNC, SYNE1, VCAN, PCSK9, MYO18B, AR, PAPPA, LRP2, PCDH17, NCOR2, KRT1, COL4A1, EPHA3, ZNF219, RAC1, TUBGCP3, GRIK4, ZNF804A, RYR1, CDH4, PIK3CA, NFATC1, CACNA1E, COL6A3, CUBN, RALY, CDH10, OBSCN, DSCAM, MUC16, FBN1, TCF7L2, SCN3A, ATP5F1B, ADCY8, APC, FAT4, LRP1B, TTN, DLGAP2

Column: Table_3.XLSX-CMS3-The_driver_mutation_sequence_of_CMS3
Genes (134): SMARCA4, DYNC1H1, PTPRT, KLF1, GRIK3, MKI67, SYNE1, CRB2, JPH3, OBSCN, RASSF2, DOK7, MUC16, GRP, TNC, TYRO3, TCF7L2, MUC2, CUBN, ZNF521, RAI1, HIVEP3, DNTT, CREBBP, PRRT2, NEB, ARHGAP21, LRP1B, APOB, GSK3B, APC, MAP1B, PRKCB, MEF2A, EP400, TNR, TP53, KCNJ12, MEFV, RYR1, SPHK1, PKHD1, PKD2, USP6, MYO3A, ZAP70, DOCK2, IGF2R, ARID1A, ANK3, BRCA2, GRM2, FLNC, KIDINS220, IGSF9, POLRMT, ADAMTS13, SPTA1, RCC1, TACC2, NCOR2, KRAS, ANK2, SCN2A, NF2, PTPRZ1, GLI3, CELSR1, PTEN, BCL9, CTNNB1, LRP2, ATM, PIK3CA, JAG2, TTN, SPTB, RICTOR, UTRN, ATP5F1B, FAT4, ADCY1, LMO7, SRCAP, SCN5A, DUSP16, KIF1A, MUC4, EPHA1, CLIC6, USHBP1, EPHA7, PDGFRA, CACNA1S, PRR14, MCM3AP, DMD, USH2A, GRIK2, NCOR1, TNNT2, TRPC4, EGFR, NEDD4, CACNA1H, NES, SI, ACACB, CARD10, EIF2AK1, ARAP1, GABRB3, FGFR2, PCLO, COL5A3, CROCC, RUNX1T1, AXIN2, ROBO2, SLIT2, NLRP1, SPTBN2, HTT, RXRG, HCLS1, CD7, RYR2, DST, LRP1, HECW1, MTOR, TGIF1, GRIN2A, PCDH17

Column: Table_3.XLSX-CMS4-The_driver_mutation_sequence_of_CMS4
Genes (70): FLNC, TAF1L, PTEN, EPHA7, SCN3A, RYR1, MAGI2, GRIK2, SAAL1, NFASC, GLI3, NEB, MUC16, NES, KRAS, CDH1, MSH2, RUNX1T1, CDH4, COL18A1, GRID2, SPTA1, SYNE1, DOCK2, APOB, PCLO, PCNT, CTNNB1, SOX9, TGFBR2, PI4KB, DSP, TRPS1, RYR2, TCF7L2, SMAD4, THBS2, GRIA2, CARD11, ROBO2, TTN, FAT4, TAOK2, MEFV, LRP1B, BRCA2, CACNA1H, COL4A1, DGKD, IPO7, IFT80, EPHA3, DICER1, USH2A, OSMR, ZNF804A, TP53, APC, MED15, PLG, DSCAM, PKHD1, FBN1, GABRB3, RP1, CASP8, ACACB, CLSTN3, SNX1, TGIF1

Column: Table_2.XLSX-Sheet1-Unnamed_2
Caption: each CRC patient are different, the resulting driver gene mutation sequences are also different (**Supplementary Table S2**)  The patient’s driver mutation sequence  Click here for additional data file
Genes (21): TCF7L2, CARD11, FAT4, SYNE1, CDH4, SOX9, JPH3, ORAI1, SLIT1, TAF1L, PIK3CA, SCN8A, PTPRT, GRM7, MLH3, TP53, GRIK3, FBN1, TGIF1, DSCAM, KRAS

Column: Table_2.XLSX-Sheet1-Unnamed_3
Genes (19): APC, TRPS1, ATP5F1B, GRM7, ARHGAP21, SOX9, MUC16, TP53, CDH10, LRP1B, ROBO2, EVC2, CACNA1E, USH2A, MYO3A, ZNF804A, FAT4, GLI3, TTN

Column: Table_2.XLSX-Sheet1-Unnamed_4
Genes (22): RYR1, CSDE1, SI, SYNE1, APC, GRIK2, PKHD1, BCL9, APOB, USH2A, DICER1, TAF1L, ADCY8, RUNX1T1, NFATC1, MEFV, LMO7, CTNNB1, GRIN3A, CAD, PCNT, EPHA3

Column: Table_2.XLSX-Sheet1-Unnamed_5
Genes (23): CTNNB1, LMO7, DLGAP2, FAT4, CALCR, ARHGAP21, EPHA7, MAGI2, GUCY1A2, TTN, TAOK2, KIDINS220, APC, PCLO, SYNE1, ATP5F1B, TP53, MYO18B, OSMR, GRIK4, TTPAL, GLI3, GABRB3

Column: Table_2.XLSX-Sheet1-Unnamed_6
Genes (22): MN1, NUMBL, EPHA3, NCOR2, EPS8L1, DNTT, ADAM22, TUBGCP3, TRPC4, BCL9, FAT4, APC, IPO7, MYO3A, TP53, GRIK2, CDH8, DSP, RYR2, CDH4, GLI3, ZNF219

Column: Table_2.XLSX-Sheet1-Unnamed_7
Genes (21): GRIA2, SAP130, CACNA1E, VCAN, RALY, MED15, AXIN2, SMAD4, DST, TP53, HCLS1, APC, GRID2, GUCY1A2, ERBB4, RYR1, SCN3A, EIF2AK4, SAAL1, LMO7, TAOK2

Column: Table_2.XLSX-Sheet1-Unnamed_8
Genes (21): TNR, KRT1, FAT4, DSCAM, CLSTN3, NEB, AXIN2, TGFBR2, COL4A1, USP6, COL6A3, MYO3A, SEC16A, DOCK2, HECW1, MAP1B, CACNA1H, TRPS1, TP53, KRAS, MUC4

Column: Table_2.XLSX-Sheet1-Unnamed_9
Genes (16): SPTA1, LRP2, CUBN, POU4F2, KRAS, FLG, PTCH1, MUC16, CACNA1H, ZNF521, MYO18B, NUMBL, ACACB, IFT80, ANK2, TP53

Column: Table_2.XLSX-Sheet1-Unnamed_10
Genes (15): TRPC4, FBN1, CELSR1, TP53, MN1, KIF1A, ADCY8, THBS2, APC, TTN, AR, COL6A3, NES, ROBO2, PTPRT

Column: Table_2.XLSX-Sheet1-Unnamed_11
Genes (15): HECW1, ZNF521, PCLO, CLSTN3, PCSK9, CUBN, LMO7, COL4A1, KRAS, APC, TTN, COL6A3, DMD, FLT4, COL18A1

Column: Table_2.XLSX-Sheet1-Unnamed_12
Genes (12): RYR2, LRP1B, CRB2, SNX1, IDH1, TTN, CARD10, PCLO, MUC4, SV2B, KIT, TAF1L

Column: Table_2.XLSX-Sheet1-Unnamed_13
Genes (11): GABRB3, ADCY1, TRPS1, JPH3, SMAD4, MSH2, ANK2, GRIN2A, GUCY2D, IFT80, PCNT

Column: Table_2.XLSX-Sheet1-Unnamed_14
Genes (10): LATS2, HECW1, KRAS, PTEN, PTPRT, TNR, SOX9, EVC2, IL1RAPL1, PI4KB

Column: Table_2.XLSX-Sheet1-Unnamed_15
Genes (7): PI4KB, PCDH17, DGKD, CPXM2, TNR, TNC, CD40LG

Column: Table_2.XLSX-Sheet1-Unnamed_16
Genes (7): BRCA2, GRIK2, ZNF521, CROCC, MAP1S, PKD2L1, CDC42EP1

Column: Table_2.XLSX-Sheet1-Unnamed_17
Genes (8): FLNC, LATS2, CLSTN3, ITPKB, TTN, IFT80, ARID1A, NRXN3

Column: Table_2.XLSX-Sheet1-Unnamed_18
Genes (8): CELSR1, PTPRT, CROCC, MYH13, TTN, HECW1, PRR14, AXIN2

Column: Table_2.XLSX-Sheet1-Unnamed_19
Genes (8): PCLO, APC, GIGYF2, NBAS, GRP, EP400, PTPRT, HECW1

Column: Table_2.XLSX-Sheet1-Unnamed_20
Genes (8): CDH1, PKHD1, USH2A, ARID1A, NRXN3, PTPRT, NEDD4, RANBP2

Column: Table_2.XLSX-Sheet1-Unnamed_21
Genes (6): BRCA2, BCL9, NBAS, CROCC, CDH4, FLG

Column: Table_2.XLSX-Sheet1-Unnamed_22
Genes (6): CROCC, NFATC1, SPHK1, PKHD1, SPEN, MCM3AP

Column: Table_2.XLSX-Sheet1-Unnamed_23
Genes (5): CD40LG, USP6, MUC16, GUCY2D, IFT80

Column: Table_2.XLSX-Sheet1-Unnamed_24
Genes (6): PI4KB, LRP4, MUC2, BRAF, HTT, SCN8A

Column: Table_2.XLSX-Sheet1-Unnamed_26
Genes (6): ATP5F1B, NES, NEB, CACNA1H, SYNE1, DYNC1H1

Column: Table_2.XLSX-Sheet1-Unnamed_27
Genes (6): CACNA1E, ANK3, DYNC1H1, TRPS1, RAI1, MUC16

Column: Table_2.XLSX-Sheet1-Unnamed_28
Genes (6): RAI1, CDH18, SAP130, CACNA1H, MEFV, SETD2

Column: Table_2.XLSX-Sheet1-Unnamed_29
Genes (6): SETD2, CDH10, TGIF1, GIGYF2, ADCY1, TUBGCP3

Column: Table_2.XLSX-Sheet1-Unnamed_30
Genes (6): PKHD1, PKD2L1, DOK7, BRF1, MUC2, PTPRT

Column: Table_2.XLSX-Sheet1-Unnamed_31
Genes (6): MYO18B, SYNE1, DMBT1, DDR2, MUC4, RAI1

Column: Table_2.XLSX-Sheet1-Unnamed_32
Genes (5): DOCK2, BRF1, PCLO, CACNA1E, MUC2

Column: Table_2.XLSX-Sheet1-Unnamed_33
Genes (6): GRIA2, CACNA1E, LRP1B, MAP1S, SRCAP, RCC1

Column: Table_2.XLSX-Sheet1-Unnamed_34
Genes (6): GAB3, RBP1, CELSR1, DYNC1H1, SPHK1, F2RL3

Column: Table_2.XLSX-Sheet1-Unnamed_35
Genes (6): MUC16, MN1, SYNE1, FIZ1, ACACB, TBX5

Column: Table_2.XLSX-Sheet1-Unnamed_36
Genes (6): NLRP1, ARID1A, MUC2, DNAJC6, TCF7L2, SYNE1

Column: Table_2.XLSX-Sheet1-Unnamed_37
Genes (6): USH2A, INSRR, TCF7L2, CADM1, RYR2, POLG

Column: Table_2.XLSX-Sheet1-Unnamed_38
Genes (5): FAT4, LRP4, NEB, NFATC1, LAMA5

Column: Table_2.XLSX-Sheet1-Unnamed_39
Genes (5): PCNT, KRT2, PKD2L1, DYNC1H1, FGFR2

Column: Table_2.XLSX-Sheet1-Unnamed_40
Genes (5): EPHB1, PKD2, THBS2, BCL9, CNOT12

Column: Table_2.XLSX-Sheet1-Unnamed_41
Genes (5): PAPPA, RELN, POLG, CDH18, GOLGA3

Column: Table_2.XLSX-Sheet1-Unnamed_42
Genes (5): RASSF2, NUMBL, ANKRD11, MYH13, CUBN

Column: Table_2.XLSX-Sheet1-Unnamed_43
Genes (5): HLA-A, MUC16, SRCAP, ITGAD, TCF7L2

Column: Table_2.XLSX-Sheet1-Unnamed_44
Genes (5): PCLO, EP400, COL18A1, SNX1, BRF1

Column: Table_2.XLSX-Sheet1-Unnamed_45
Genes (5): THBS2, LRP4, COL1A2, TAOK2, DGKD

Column: Table_2.XLSX-Sheet1-Unnamed_46
Genes (5): CARD11, GRIN3A, SLIT2, CACNA1B, ADCY1

Column: Table_2.XLSX-Sheet1-Unnamed_47
Genes (5): MUC16, PTPRZ1, GRIA2, SRCAP, KCNA5

Column: Table_2.XLSX-Sheet1-Unnamed_48
Genes (5): RYR2, DGKD, APOB, MSH6, MYH13

Column: Table_2.XLSX-Sheet1-Unnamed_49
Genes (5): FBN1, KLF1, ZFPM1, ZNF598, SEC16A

Column: Table_2.XLSX-Sheet1-Unnamed_50
Genes (5): ACACB, ADAM17, CACNA1H, TGIF1, LRP1B

Column: Table_2.XLSX-Sheet1-Unnamed_51
Genes (5): GLI3, HIVEP3, KRT2, CELSR1, LRP1B

Column: Table_2.XLSX-Sheet1-Unnamed_53
Genes (5): THBS2, RANBP2, FYB1, FBXW7, COL4A6

Column: Table_2.XLSX-Sheet1-Unnamed_55
Genes (5): LAMA5, EPHA1, PIK3CG, BCOR, TNC

Column: Table_2.XLSX-Sheet1-Unnamed_56
Genes (5): MEFV, NFASC, EPHA7, GPRIN2, RYR2

Column: Table_2.XLSX-Sheet1-Unnamed_57
Genes (5): GRM7, NEB, OBSCN, GRIN3A, DICER1

Column: fbioe-08-00530.nxml--Gene
Caption: the 18 candidate drug target genes with the drug-target information, 12 known drug targets (**Table 2**)  Potential anti-colorectal cancer targets in existing drug targetsAKT1CALM1CCND1CDK2MAP2K1MAPK1PIK3R1TGFB1MDM2CALM3PLD1RELA
Genes (12): RELA, CCND1, PIK3R1, MAPK1, MDM2, CALM3, CALM1, AKT1, PLD1, CDK2, TGFB1, MAP2K1
